Paper: PMC12241865
Source: Rummagene, which extracts columns of genes from supplementary tables. Genes are given as human symbols even where the study used another organism, and not in the table's order.

Column: Table1.xlsx-S9-Unnamed_1
Genes (7): DPYSL3, JAKMIP2, MERTK, SCGB3A2, SPINK1, STK32A, TMEM87B
